Paper: PMC5013662
Gene lists read by software from the paper's tables and supplementary files (Rummagene). Names were converted to human gene symbols, whatever the organism studied; row order is not kept.

Column: ncomms12619-s2.xls--log_p-Value-Unnamed_1
Caption: Supplementary Data 1Differential expression of 15 CEN/KT genes is significant in cancer progression across cancer types
Genes (28): MIS18BP1, CENPT, SPC25, MIS18A, CENPI, NDC80, CENPA, CENPW, CENPN, NSL1, SPC24, CENPL, CENPQ, CENPM, MIS12, HJURP, OIP5, CENPX, ZWINT, ITGB3BP, CENPO, CENPK, PMF1, KNL1, CENPH, NUF2, DSN1, CENPC
